Gene lists read by software from the paper's tables and supplementary files (Rummagene). Names were converted to human gene symbols, whatever the organism studied; row order is not kept.

Genes (20): ACSL1, CDK2AP1, CSNK2A1, ELN, FBXL7, FOXD1, GGT1, GGTLC1, HBG1, MGST2, PAIP1, PLAAT2, PTX3, SFPQ, SH3BGRL3, SOX4, SRSF3, STS, TDG, TRMT5
Column: v1.xml-Table_1-Gene_ID

Paper: PMC5963710
